Paper: PMC7963413
Gene lists read by software from the paper's tables and supplementary files (Rummagene). Names were converted to human gene symbols, whatever the organism studied; row order is not kept.

Column: MGG3-9-e1561-s001.docx-0-Gene
Caption: filtering focused on a virtual panel of clinically relevant genes implicated in SCZ (Table **S1**)  Table S1‐S2‐Fig S1  Click here for additional data file
Genes (17): AKT1, APOL2, APOL4, CHI3L1, COMT, DAO, DAOA, DISC1, DRD3, HTR2A, MTHFR, PRODH, RBM12, RTN4R, SHANK3, SLC1A1, SYN2
